Paper: PMC12730017
Source: Rummagene, which extracts columns of genes from supplementary tables. Genes are given as human symbols even where the study used another organism, and not in the table's order.

Column: behavsci-15-01612.nxml-Table_1-Grade_of_ESOL_Exit
Genes (6): PRB3, CLIC1, C6orf47, GPANK1, BAG6, MSH5
